Paper: PMC3376025
Gene lists read by software from the paper's tables and supplementary files (Rummagene). Names were converted to human gene symbols, whatever the organism studied; row order is not kept.

Column: v1.xml-Table_5-genesymbol_1
Genes (39): AQP4, ARPP19, ATP2B2, BTG1, CABP1, CAMKK2, CPLX2, CRH, CYP51A1, DUSP3, GABRD, GABRG2, GAD1, GFRA2, ID4, IFITM3, ITPR1, JPH3, KCNK1, NDRG3, NOTCH2, PAK1, PCP4, PDE4DIP, RGS4, SH3GLB2, SIRT1, SLC1A4, SORT1, SST, SYT1, TBR1, TOB2, TRA2A, VAMP1, VSNL1, WLS, ZBTB20, ZFP36L1
